Paper: PMC9838049
Gene lists read by software from the paper's tables and supplementary files (Rummagene). Names were converted to human gene symbols, whatever the organism studied; row order is not kept.

Column: 12967_2023_3875_MOESM1_ESM.docx-1-Gene
Caption: pieces and incubated with collagenase type IV (Sigma–Aldrich, Cat# C4-BIOC) and DNase-I (Roche, Cat# **1**)  Additional file 1: Fig. S1. Production of B7-H3 CAR T Cells. (A) Schematic representation of the B7-H3 CAR vector including a J42-scFv, linker, hinge, CD8 transmembrane domain, intracellular signaling domain of 4-1BB, and CD3-z, P2A, and mCherry. (B and C) Representative image of B7-H3 CAR expression in human T cells, which was detected using mCherry and analyzed using flow cytometry. (D) Flow cytometry analysis of the expression of B7-H3 in MDA-MB-231 and HCT116 cells. Cells were incubated with B7-H3-PE (red) or its corresponding isotype control (blue). (E) 51Cr-release assay to measure the cytotoxicity of B7-H3 CAR T cells against MDA-MB-231 and HCT116 cells at different E:T ratios. All error bars represent SD. T tests were used to determine statistical significance of the differences in (E). *P < 0.05, **P < 0.01, ***P < 0.001. Fig. S2. BML284/PPP/JK184 inhibited tumor cells and enhanced B7-H3 CAR T cells antitumor activity. (A) IC50 of BML284/PPP/JK184 in MDA-MB-231 and HCT116 cells. (B) Cells were treated with BML284/PPP/JK184 (1 µM) for 24h, then flow cytometry analysis of the expression of B7-H3 in MDA-MB-231 and HCT116 cells. (C) T cells were treated with different concentrations of BML284/PPP/JK184. (D, E and F) The expression levels of CD25, CD69, PD1 and LAG3 were detected by FACS after T cells and B7-H3 CAR T cells were treated with BML284/PPP/JK184 (1 µM) for 24h. T tests were used to determine statistical significance of the differences in (F). **P < 0.01, ***P < 0.001, ns not significant. (G) Diagram showing the residual tumor cells estimated from the crystal violet staining after the tumor cells were inhibited by CAR T cells or CAR T cells combined with BML284/PPP/JK184. Fig. S3. Identification of JK184 as a Hedgehog inhibitor. (A) KEGG analysis highlighted the breast cancer, Hedgehog signaling pathway, and apoptosis alternations in JK184-treated MDA-MB-231 cells versus nontreated MDA-MB-231 cells (WT). Each group comprised three replicates. (B) Heatmap showing the expression of hedgehog signaling target-related genes (fold change) in WT and JK184-treated MDA-MB-231 cells. (C) Real-time PCR results confirming the regulation of hedgehog signaling by the target genes SMO, PTCH1, GLI1, GLI2, GLI3 and SUFU. Each sample group comprised three replicates. Fig. S4. Mouse body weight was calculated in multiple mouse models. Body weight for each mouse was evaluated every 3 days in the MDA-MB-231 tumor-bearing mouse model (A), HCT116 tumor-bearing mouse model (B), 4T1 tumor-bearing mouse model (C), MC38 tumor-bearing mouse model (PD1 combined with JK184) (D) and MC38 tumor-bearing mouse model (CTLA4 combined with JK184) (E). Fig. S5. JK184 skews macrophages to an M1-like phenotype in the tumor microenvironment. Flow cytometry assays to analyze the macrophages of the TME in PD1 combined with JK184-treated MC38 tumors. CD11b+ CD86+ macr [...]
Genes (8): JUN, FOXP3, GZMB, GAPDH, BCL6, SUFU, IFNG, IL12RB2
